Source: Rummagene, which extracts columns of genes from supplementary tables. Genes are given as human symbols even where the study used another organism, and not in the table's order.

Genes (25): GRM5, HNRNPA1, AMER3, RELB, CILP2, ASPDH, COL7A1, PRDM16, CCDC33, ZNF208, MYOM3, ALK, PTBP3, LIPN, FCSK, ARHGAP5, MGAT4A, PJA1, UGT3A2, OPRD1, ARHGAP33, TBC1D25, ADAM19, MYH13, XKR8
Column: NIHMS438372-supplement-1.xlsx-SuppT3_-_COLO829_Novel_Muts-gene
Caption: parameter values enabling us to confidently extrapolate to higher depths and lower allele fractions (**Supplementary Table 1**)

Genes (31): PCSK2, TSHZ2, VAPB, RPRD1B, CDH4, DNAAF9, RALY, TGM6, NINL, ADNP, PMEPA1, PDRG1, ACSS2, RSPO4, SNTA1, CNBD2, SULF2, L3MBTL1, DOK5, PLCB4, ITCH, RIPOR3, NTSR1, EYA2, PTPRT, PXMP4, SEC23B, DLGAP4, CDH22, ZNF341, MACROD2
Column: NIHMS438372-supplement-1.xlsx-SuppT4_-_COLO829-4m-intersect-gene
Caption: parameter values enabling us to confidently extrapolate to higher depths and lower allele fractions (**Supplementary Table 1**)

Paper: PMC3833702
